Paper: PMC12640869
Gene lists read by software from the paper's tables and supplementary files (Rummagene). Names were converted to human gene symbols, whatever the organism studied; row order is not kept.

Column: fimmu-16-1691575.nxml-Table_1-Immumohistochemical_staining
Genes (8): PMEL CD34 WT1 PECAM1 SOX10 CD68 SMN1 KRT7
